Paper: PMC7414858 (part 4 of 15)
Gene lists read by software from the paper's tables and supplementary files (Rummagene). Names were converted to human gene symbols, whatever the organism studied; row order is not kept.

Column: 41467_2020_17405_MOESM8_ESM.xlsx-BM22_eGenes-Unnamed_1; 41467_2020_17405_MOESM8_ESM.xlsx-BM22_eGenes_forNetwork-Unnamed_1
Caption: additional brain regions in the MSBB dataset, the superior temporal gyrus (BM22, Supplementary Data **5**)  Supplementary Data 5
Genes (2287): AADAT, AARS2, AASDH, ABCA10, ABCA6, ABCA8, ABCC3, ABCC6, ABCC8, ABCD3, ABCF3, ABCG5, ABHD12, ABI3BP, ABL2, ABLIM3, ACAD8, ACADS, ACADVL, ACBD7, ACCS, ACMSD, ACOT1, ACOT11, ACOT2, ACOT8, ACP6, ACSF2, ACSL5, ACSM4, ACSS3, ACTL6A, ACTN2, ACTR10, ACTR8, ACVR2A, ADA2, ADAD2, ADAM15, ADAM17, ADAM21, ADAM32, ADAMTS13, ADAMTS14, ADAMTS18, ADAMTS20, ADAMTS3, ADAMTS8, ADAMTSL4, ADAR, ADAT1, ADCK2, ADCY10, ADCY3, ADGRB3, ADGRE2, ADGRV1, ADH5, ADI1, ADM, ADORA2B, ADPRH, ADPRM, ADSS1, AEBP1, AFDN, AFG2A, AFG2B, AGA, AGAP4, AGL, AGMAT, AGRN, AGTRAP, AHCYL2, AHI1, AHRR, AIF1L, AIFM2, AIFM3, AIMP2, AIRIM, AK7, AK9, AKAP3, AKAP8, AKR1C2, AKR1C3, AKR1E2, AKR7A3, AKTIP, ALAD, ALDH16A1, ALDH2, ALDH4A1, ALDH5A1, ALDH7A1, ALDH8A1, ALDH9A1, ALDOB, ALG6, ALG8, ALKAL2, ALKBH3, ALKBH6, ALKBH8, ALMS1, ALOX12, ALS2, AMACR, AMH, AMIGO3, AMT, ANAPC13, ANAPC4, ANAPC7, ANKDD1A, ANKDD1B, ANKMY2, ANKRA2, ANKRD18B, ANKRD27, ANKRD36, ANKRD36B, ANKRD42, ANKRD45, ANKRD53, ANKRD62, ANKRD65, ANKRD9, ANKS1A, ANO2, ANO4, ANO5, ANXA11, AOAH, AP1G1, AP1M1, AP2A2, AP2B1, AP3S2, AP4E1, APIP, APOBEC3G, APOL4, AQP3, AR, AREL1, ARFGAP3, ARHGAP9, ARHGEF10, ARHGEF12, ARHGEF19, ARHGEF39, ARHGEF4, ARL14EP, ARL16, ARL17A, ARL17B, ARL6IP5, ARL6IP6, ARNT, ARPC2, ARPC5L, ARPIN-AP3S2, ARRDC4, ARSA, ARSB, ART3, ART4, AS3MT, ASAP1, ASAP2, ASB13, ASB8, ASCC2, ASCL5, ASNSD1, ASRGL1, ATAD3B, ATAD3C, ATAD5, ATF4, ATF7IP2, ATG12, ATIC, ATL3, ATP1A4, ATP23, ATP5F1C, ATP5MC1, ATP5MC2, ATP5MC3, ATP6V0E2, ATP6V1B1, ATP7B, ATP8B4, ATP9B, ATRAID, AXDND1, B3GALNT2, B3GLCT, B4GALNT4, B4GALT4, BAIAP3, BAMBI, BARD1, BATF3, BBS2, BBS7, BBS9, BCL11B, BCL2L13, BCL2L14, BCL7A, BCLAF3, BCO2, BDH2, BEND6, BHMT, BICC1, BICDL1, BID, BIN1, BKGD, BLTP1, BLTP3A, BMS1, BORCS5, BORCS7, BPHL, BRD3, BRWD1, BSPRY, BTBD1, BTN3A2, BTNL9, BUD13, C10orf105, C15orf40, C16orf95, C18orf54, C19orf18, C1QBP, C1QTNF3, C1QTNF6, C1QTNF7, C1orf159, C1orf174, C20orf203, C21orf91, C22orf39, C2orf80, C4orf33, C6orf120, C8orf33, C9orf85, CA1, CA12, CA3, CAB39L, CABCOCO1, CABYR, CAMLG, CANX, CAPG, CAPRIN2, CARD8, CARD9, CARF, CARS2, CASP7, CASP8, CASP9, CASQ1, CAST, CAT, CATSPER2, CATSPERB, CAV2, CBLN3, CBR1, CBR3, CC2D2A, CCDC102B, CCDC107, CCDC110, CCDC122, CCDC13, CCDC137, CCDC141, CCDC142, CCDC144A, CCDC146, CCDC15, CCDC158, CCDC160, CCDC163, CCDC167, CCDC169, CCDC169-SOHLH2, CCDC170, CCDC171, CCDC174, CCDC18, CCDC186, CCDC190, CCDC25, CCDC32, CCDC38, CCDC39, CCDC40, CCDC57, CCDC66, CCDC7, CCDC74A, CCDC74B, CCDC77, CCDC78, CCDC81, CCDC82, CCDC88B, CCDC90B, CCDC91, CCL3L1, CCL3L3, CCNB1IP1, CCNF, CCNT2, CCP110, CCSER2, CCT6B, CCT8, CCZ1B, CD151, CD177, CD27, CD38, CD46, CD6, CD81, CD82, CD83, CDC16, CDC26, CDC37L1, CDCA8, CDH23, CDHR1, CDK10, CDK11A, CDK5RAP2, CDK5RAP3, CDKAL1, CDKN1A, CDKN2B, CDON, CDRT4, CDYL, CEBPZ, CENPC, CENPE, CENPK, CENPO, CENPP, CENPQ, CENPV, CEP192, CEP44, CEP57, CEP63, CERS3, CERS5, CES1, CFAP100, CFAP157, CFAP210, CFAP251, CFAP263, CFAP410, CFAP47, CFAP53, CFAP61, CFAP69, CFAP70, CFAP97, CHAD, CHAF1A, CHCHD2, CHD6, CHDH, CHGB, CHKB, CHL1, CHLSN, CHMP3, CHMP4A, CHPT1, CHRM5, CHRNA1, CHRNA5, CHRNB2, CHST10, CHST3, CHURC1, CIAO3, CIB1, CIB2, CILK1, CIMIP5, CISD1, CKAP2, CKMT2, CKS2, CLBA1, CLCC1, CLDN15, CLDN18, CLDN4, CLEC18A, CLEC2L, CLGN, CLHC1, CLTCL1, CLUL1, CNDP1, CNDP2, CNGA4, CNIH1, CNIH2, CNKSR1, CNOT12, CNOT9, CNPPD1, CNTRL, COA1, COA6, COA7, COA8, COG4, COL16A1, COL18A1, COL23A1, COL24A1, COL28A1, COL5A3, COL6A1, COL6A2, COLEC11, COMMD2, COMMD4, COP1, COPE, COPS2, COQ5, COQ9, CORO7, CORO7-PAM16, COX10, COX6B1, CPAP, CPB2, CPLANE1, CPNE1, CPS1, CPSF1, CPT1B, CPVL, CR1, CRABP1, CRACDL, CRADD, CRCP, CRELD1, CRIPTO, CRISPLD1, CRLS1, CROCC, CRTAP, CRYBG3, CRYZ, CSDC2, CSGALNACT1, CSGALNACT2, CSPG5, CSTF2T, CTHRC1, CTNS, CTSB, CTSH, CTSK, CTSO, CUBN, CUL9, CWF19L1, CYB561, CYB5A, CYB5R3, CYBC1, CYBRD1, CYP17A1, CYP2D6, CYP2D7, CYP2E1, CYP2R1, CYP4B1, CYP4F12, CYP4F3, CYP4V2, CYP7B1, CYSTM1, DAAM1, DAB1, DAD1, DAPK1, DAW1, DBF4B, DCAF13, DCAKD, DCDC1, DCLK2, DCTN5, DDB2, DDO, DDX11, DDX18, DDX20, DDX31, DDX51, DDX55, DDX60L, DECR2, DEMA1, DENND5A, DENND5B, DEPTOR, DERA, DFFB, DGAT1, DGCR2, DGCR6, DGCR6L, DGKQ, DHFR, DHODH, DHRS1, DHRS11, DHRS4, DHRS4L2, DHX35, DHX38, DIS3L, DLD, DLG5, DMAC2, DMGDH, DMRTC1B, DMTF1, DNA2, DNAAF19, DNAAF9, DNAH1, DNAH10, DNAH11, DNAH7, DNAH9, DNAJB4, DNAJB7, DNAJC15, DNAJC18, DNAJC28, DNALI1, DNASE1L1, DNLZ, DNMBP, DNTTIP1, DNTTIP2, DOHH, DOK7, DPH1, DPM2, DPP7, DPY19L2, DPYSL4, DPYSL5, DR1, DRAM2, DRC11, DRC2, DRC3, DRC4, DRC8, DRC9, DRICH1, DSC1, DSCC1, DSE, DSEL, DUS3L, DYNC2I1, DYNC2LI1, DYNLT1, DZIP1L, E2F1, EAPP, EBF3, EBNA1BP2, EBPL, ECE2, ECHDC3, ECI2, ECM2, ECPAS, ECT2L, EEF1AKMT2, EEF1AKMT3, EEF2K, EEFSEC, EFCAB11, EFCAB13, EFCAB5, EFCAB6, EFCAB7, EFHB, EFR3A, EIF1AX, EIF2AK1, EIF2AK4, EIF2B2, EIF2B3, EIF3C, EIF3CL, EIF3E, EIF4E, ELAC2, ELOB, ELOVL5, ELP1, ELP3, EMB, EMC1, EMC2, EML4, EML6, ENDOG, ENGASE, ENO4, EPB41L5, EPCAM, EPDR1, EPG5, EPHA10, EPHX2, EPN3, EPS8L2, ERAP1, ERAP2, ERC2, ERCC3, ERCC5, ERCC6, ERGIC3, ERICH1, ERMAP, ERO1B, ERV3-1, ESCO1, ESD, ESYT2, ETFDH, ETFRF1, EXO5, EXOC3, EXOSC10, EXOSC6, EXT2, EYA1, EYA4, F11R, FAAH, FAHD1, FAHD2B, FAIM, FAM114A2, FAM120B, FAM131C, FAM149A, FAM153A, FAM162A, FAM180B, FAM184B, FAM187A, FAM194C, FAM204A, FAM221A, FAM227A, FAM228A, FAM228B, FAM229B, FAM47E, FAM81B, FAM86B1, FARP2, FARS2, FAS, FASTKD4, FAT2, FBH1, FBLL1, FBLN1, FBLN7, FBN2, FBXL4, FBXO7, FCGBP, FCGR2B, FCGRT, FCRLB, FDXR, FGD4, FHL2, FHOD3, FIGNL1, FIRRM, FKBP11, FKBP1B, FKBP7, FKRP, FKTN, FLCN, FLG, FLG2, FLT3, FLVCR1, FLVCR2, FLYWCH1, FMO2, FN3K, FN3KRP, FNDC7, FOXE1, FOXH1, FOXM1, FOXN2, FOXP1, FOXRED1, FOXRED2, FPGT, FPGT-TNNI3K, FRA10AC1, FRAS1, FREM2, FTCD, FTSJ3, GAA, GALM, GALNT1, GALNT6, GALNT9, GAN, GAR1, GAS2L1, GASK1B, GATAD2A, GATB, GATC, GATD3, GBGT1, GBP3, GBP7, GCC2, GCDH, GCFC2, GCLM, GCOM1, GCSAM, GEN1, GET1, GFM1, GFM2, GGA1, GGCT, GGH, GHR, GHRL, GIMAP8, GKAP1, GLB1L, GLB1L3, GLIPR1, GLIPR1L2, GLIPR2, GLP2R, GLRX3, GLRX5, GLT1D1, GLYCTK, GM2A, GMPPB, GNAZ, GNB3, GNG5, GNL3L, GNLY, GNMT, GNPDA2, GNRHR, GOLGA4, GOLGA6L9, GOLGA8A, GOLGA8O, GOLIM4, GOLT1B, GOSR1, GP6, GPC2, GPIHBP1, GPNMB, GPR108, GPR135, GPR179, GPR180, GPR27, GPR45, GPR83, GPRIN2, GPX2, GPX4, GRAMD1A, GREB1, GRIN2C, GRK4, GRPEL1, GSDMD, GSDME, GSTM2, GSTM3, GSTM4, GSTM5, GSTO2, GSTP1, GSTT1, GSTT2, GSTT2B, GSTZ1, GTF2A1L, GTF2A2, GTF2H1, GTF2H2, GTF2H5, GTPBP10, GUCA1B, GUCY1A1, GUCY2C, GUF1, GXYLT1, GXYLT2, GYPA, GYPE, H1-2, H1-3, H3-7, H3C6, H4C2, H4C3, H4C6, H4C8, H6PD, HACE1, HADH, HAGH, HAPLN4, HAS1, HAUS4, HBP1, HBS1L, HDDC2, HDDC3, HDHD2, HEATR3, HEBP2, HELB, HELLS, HEMK2, HEXA, HEXD, HFM1, HGFAC, HHATL, HIBCH, HIGD1A, HLA-DOB, HMGCL, HMGCLL1, HMGN3, HMGXB3, HNRNPA1L2, HP, HPR, HRNR, HSD17B12, HSD17B13, HSDL1, HSPB7, HTR1D, HTR3A, HYAL3, HYI, IBA57, ICA1L, ICMT, IFI16, IFI27L2, IFIT1, IFIT5, IFNAR2, IFT122, IFT38, IFT46, IFT57, IFT70A, IFT80, IFT88, IGHMBP2, IGSF1, IKBIP, IKBKE, IL10RB, IL11RA, IL17RC, IL18R1, IL21R, IL32, IL33, IL33R, IL5, IL7, ILRUN, IMMT, IMPG2, INHA, INO80E, INPP1, INPP5B, INPP5E, INSIG2, INSM1, INTS1, INTS10, INTS13, IP6K2, IPO8, IQCB1, IQCN, IQGAP1, IQUB, IRAG1, ITGA3, ITGA7, ITGAV, ITGAX, ITGB1BP1, ITGB3, ITGB3BP, ITIH4, ITPA, ITPR2, ITPR3, IVD, JAK1, JAK2, JAKMIP3, JMJD7-PLA2G4B, JOSD1, JRK, KANSL1, KAT2B, KAT8, KATNAL2, KATNIP, KCNJ10, KCNK10, KCNMB4, KCNN3, KCNN4, KCNRG, KCNT1, KCTD21, KCTD7, KHNYN, KIAA0513, KIAA1614, KIF12, KIF15, KIF17, KIF20B, KIF21B, KIF3B, KIFC2, KLB, KLHDC4, KLHL24, KLKB1, KLRC2, KLRC3, KLRC4, KLRK1, KNOP1, KNSTRN, KRABD2, KRABD5, KRI1, KRR1, KYAT3, KYNU, LACC1, LACTB, LACTB2, LAMA1, LAMTOR3, LARP6, LARP7, LARS1, LARS2, LATS1, LAYN, LCA5L, LCN12, LCN15, LDAH, LDLR, LDLRAP1, LEKR1, LEMD2, LEPROT, LETM2, LGALS8, LHCGR, LIAT1, LILRA2, LINS1, LIPI, LIPT1, LMF1, LMF2, LONP1, LONP2, LPCAT2, LPIN1, LPIN2, LRFN5, LRIT3, LRP2BP, LRPAP1, LRPPRC, LRRC20, LRRC23, LRRC34, LRRC37A, LRRC37A2, LRRC39, LRRC43, LRRC45, LRRC61, LRRC69, LRRCC1, LRRFIP2, LRRIQ3, LRRK2, LRTM3, LSG1, LSM6, LSS, LURAP1, LURAP1L, LUZP1, LY6K, LY75, LYPD5, LYPD6, LYPD8, LYSMD4, LYZ, MADCAM1, MADD, MAEA, MAEL, MAGEE2, MAGI2, MAN2C1, MANEA, MAP1LC3A, MAP1LC3B, MAP1LC3B2, MAP2K5, MAP3K15, MAP7D3, MAPDA, MAPK12, MAPK13, MAPK3, MARCHF10, MARVELD3, MASTL, MBTPS1, MCC, MCF2L, MCFD2, MCM4, MCM8, MCM9, MCOLN3, MCPH1, MDH1B, MDN1, MED13, MED14, MED24, MED30, MED4, MEDAG, MEGF11, MEIOB, MEOX2, MEPCE, MESD, MET, METTL13, METTL15, METTL18, METTL21A, METTL21C, METTL25, METTL27, METTL2B, MFF, MFGE8, MFN1, MFSD6, MGAM, MGMT, MGRN1, MIA3, MICAL1, MIIP, MINDY1, MIOS, MIS12, MKKS, MKNK1, MKRN2, MLC1, MLH3, MMP24OS, MMS22L, MMUT, MOCOS, MON1B, MORN4, MPC2, MPHOSPH10, MPZ, MPZL3, MRE11, MRI1, MRM2, MROH6, MROH7, MROH8, MRPL10, MRPL18, MRPL19, MRPL21, MRPL24, MRPL35, MRPL39, MRPL42, MRPL43, MRPL44, MRPL48, MRPL52, MRPL53, MRPL55, MRPS17, MRPS21, MRPS22, MRPS27, MRPS31, MRPS5, MRPS7, MRS2, MRTO4, MS4A14, MSANTD3, MSANTD3-TMEFF1, MSH3, MSH4, MTAP, MTBP, MTCH2, MTERF4, MTFR1, MTG1, MTG2, MTHFSD, MTMR11, MTMR3, MTMR6, MTO1, MTPAP, MTR, MTRF1L, MTUS1, MUC20, MUC4, MUC6, MUSTN1, MXRA7, MXRA8, MYADML2, MYH15, MYLK4, MYO15A, MYO18A, MYO6, MYOM2, MYRFL, MYSM1, MZT2A, NAA15, NAAA, NAALAD2, NADSYN1, NAGA, NAPG, NAPRT, NARF, NARS2, NAT8, NAXD, NAXE, NBAS, NBPF1, NBPF3, NCKIPSD, NCLN, NCOR2, NCR3LG1, NDN, NDST1, NDUFA10, NDUFA6, NDUFAF1, NDUFAF4, NDUFS1, NDUFS5, NEB, NECTIN3, NEDD4, NEK1, NEK4, NELFB, NELFCD, NEMP1, NFYC, NGLY1, NHP2, NINL, NIPSNAP2, NIPSNAP3A, NIPSNAP3B, NKAIN1, NKAIN4, NKTR, NLRC3, NLRP2, NME1, NME3, NMRAL1, NMRK1, NOC3L, NOL10, NOM1, NOMO3, NOP56, NOX4, NPEPL1, NPEPPS, NPHP3, NPHP4, NQO2, NSA2, NSRP1, NSUN2, NSUN6, NT5C3B, NT5DC3, NTAQ1, NUDCD2, NUDT2, NUFIP2, NUP107, NUP210L, NUP42, NUP85, NUPR2, NUSAP1, NXPE1, NYNRIN, OAF, OAS3, OAT, OBSCN, OCEL1, ODAD1, OGFOD1, OGFOD3, OLA1, OLFM2, OMA1, OPALIN, OPN1SW, OPN4, OPN5, OR2AK2, OR2D3, OR2L13, OR2L2, OR2L3, OR2L5, OR2L8, OR2W3, OR3A2, OR7A5, ORC5, ORMDL1, OSGEP, OSTF1, OTUD3, P2RX6, P3H3, PAAF1, PABPC1L, PACS1, PADI4, PAH, PALLD, PANK2, PAQR8, PARP11, PARP2, PARP4, PATJ, PAX8, PAXX, PCARE, PCBD1, PCDHA10, PCDHA9, PCDHB10, PCDHB8, PCDHB9, PCM1, PCNT, PCNX1, PCNX4, PCTP, PDCD2, PDCD5, PDCD6, PDCD6IP, PDCD7, PDE4C, PDE5A, PDE6B, PDE6C, PDGFRL, PDHB, PDHX, PDIA4, PDK2, PDLIM5, PEAK1, PEBP4, PEPD, PEX5, PEX6, PFAS, PFKL, PGBD3, PGGHG, PGM2, PGM2L1, PGS1, PHACTR4, PHC2, PHLPP2, PHPT1, PHTF1, PI16, PICK1, PIDD1, PIGL, PIGN, PIGX, PILRA, PILRB, PISD, PITPNM3, PITRM1, PIWIL2, PJA2, PKD1L1, PKD2L1, PKDCC, PKDREJ, PKHD1L1, PLA2G12A, PLA2G4C, PLA2G7, PLAC8, PLAC9, PLBD1, PLCB3, PLCE1, PLCG2, PLCXD1, PLD1, PLD4, PLD6, PLEC, PLEKHA8, PLEKHM2, PLEKHS1, PLG, PLIN3, PLOD1, PLOD2, PLPP2, PLSCR4, PLXNA3, PLXND1, PM20D1, PMM2, PMS2, PNLDC1, PNMA5, PNMA6A, PNMA8A, PNPLA2, PNRC2, POC1B, POFUT3, POGLUT3, POLDIP2, POLE, POLE2, POLI, POLM, POLQ, POLR1A, POLR2D, POLR2E, POLR2M, POLR3H, POMC, POMGNT2, POMT1, POMZP3, PPA1, PPFIA1, PPFIA2, PPIE, PPIL3, PPIL4, PPIL6, PPIP5K1, PPM1M, PPP1CB, PPP1R14B, PPP2R1B, PPP2R3C, PPP4R2, PPP6R2, PPWD1, PRB1, PRDM4, PRH1, PRIM1, PRIMPOL, PRKAB1, PRKAR1A, PRKD2, PRKRA, PRMT6, PRMT7, PROB1, PROCR, PRODH, PROS1, PRPF31, PRPH2, PRPSAP1, PRPSAP2, PRR4, PRSS37, PRSS55, PRTFDC1, PSG4, PSG5, PSG6, PSG7, PSG9, PSMB5, PSMD13, PSMD2, PSMD5, PSME3IP1, PSME4, PSMF1, PSMG1, PSPH, PSRC1, PSTK, PTCHD4, PTGR1, PTGR2, PTH1R, PTK7, PTPA, PTPN12, PTPN13, PTPN20, PTPN21, PTPRCAP, PTPRQ, PTPRU, PTRH1, PUDP, PUS10, PVRIG, PWP2, PXK, PYROXD2, PZP, QNG1, QRICH2, QRSL1, QSER1, QSOX2, QTGAL, RAB27A, RAB36, RAB5C, RAB6C, RABEP1, RABGAP1, RABGEF1, RAD51C, RAD52, RAD9B, RAET1E, RAET1G, RAI14, RALGAPA1, RALGPS2, RANBP17, RAPGEF3, RAPGEFL1, RARRES1, RARS1, RASAL2, RAVER2, RBBP9, RBFA, RBL2, RBM34, RBM43, RBM44, RBM48, RBM6, RCBTB1, RCBTB2, RCHY1, RCVRN, RDH5, RELL2, REPIN1, RERG, RETSAT, REV3L, REXO4, RFNG, RFPL1, RFPL3, RGMB, RGR, RGS14, RHBDD1, RHBDF1, RHD, RHNO1, RHOV, RHPN2, RIBC2, RIC8A, RIF1, RING1, RINL, RIOX2, RITA1, RLBP1, RMC1, RMDN1, RMI2, RNASEL, RNF103-CHMP3, RNF123, RNF141, RNF149, RNF169, RNF212, RNF40, RNF8, RNPS1, ROMO1, ROPN1B, ROS1, RP9, RPA3, RPGRIP1L, RPL10A, RPL12, RPL27A, RPL36AL, RPL8, RPL9, RPLP0, RPLP2, RPS14, RPS17, RPS23, RPS24, RPS25, RPS26, RPS27L, RPS28, RPS3, RPS9, RPUSD3, RPUSD4, RRM1, RRN3, RRP12, RRP7A, RSAD1, RSPH10B, RSPH10B2, RTN4, RTP4, RWDD2B, RWDD3, RYK, RYR1, S100A13, SAAL1, SACK1H, SAMD15, SAR1A, SARDH, SART3, SAT2, SAXO2, SAXO6, SCAP, SCAPER, SCFD1, SCIMP, SCN11A, SCNN1D, SCP2, SCRN2, SDHA, SDHAF1, SDHAF4, SDSL, SEC14L6, SEC16B, SEC23B, SEC61G, SEMA3F, SEMA4G, SEMA5B, SEMA6D, SENP2, SEPHS1, SERPINF2, SESTD1, SETD9, SETDB2, SF3B1, SF3B2, SFI1, SFTPA2, SFTPD, SFXN2, SFXN3, SFXN4, SFXN5, SGCA, SGPP2, SGSM2, SGSM3, SGTB, SH2B2, SH2D6, SH2D7, SH3BGR, SH3TC2, SHB, SHC2, SHMT1, SHPK, SIDT1, SIDT2, SIGIRR, SIGLEC11, SIGLEC16, SIRAL2, SIRPA, SIRPB1, SIRPB2, SKA3, SKIC3, SLC13A4, SLC15A2, SLC16A8, SLC17A5, SLC1A6, SLC1A7, SLC25A12, SLC25A15, SLC25A23, SLC25A24, SLC25A26, SLC25A27, SLC25A29, SLC25A34, SLC25A41, SLC25A43, SLC26A1, SLC26A8, SLC26A9, SLC27A2, SLC27A6, SLC28A2, SLC2A11, SLC2A2, SLC2A4, SLC2A8, SLC30A10, SLC30A9, SLC31A1, SLC33A1, SLC35D4, SLC35E2B, SLC35F6, SLC38A10, SLC38A8, SLC39A4, SLC40A1, SLC45A1, SLC4A11, SLC4A1AP, SLC4A8, SLC5A4, SLC5A9, SLC67A1, SLC7A9, SLC9A3, SLC9A8, SLC9C2, SLC9D1, SLCO5A1, SLFN11, SLFN12, SLFN12L, SLU7, SLX9, SMARCA4, SMC2, SMDT1, SMIM26, SMIM45, SMIM7, SMIM8, SMN1, SMPD2, SNAP29, SNAPC4, SND1, SNED1, SNF8, SNN, SNORC, SNPH, SNRNP25, SNRNP27, SNRPC, SNRPF, SNTG2, SNX16, SNX19, SNX29, SNX32, SOAT1, SOD2, SOHLH1, SOHLH2, SORCS2, SP110, SPAG7, SPATA13, SPATA20, SPATA2L, SPATA7, SPIRE2, SPPL3, SPSB2, SPTBN5, SPTLC2, SRA1, SRD5A1, SRD5A3, SRM, SRP72, SRPK1, SRR, SRSF12, SRSF9, SSH2, SSR1, SSU72, ST6GALNAC2, ST7L, ST8SIA1, STAB2, STAG3, STAP2, STARD10, STARD5, STAT4, STAU1, STEAP1B, STEAP2, STEAP3, STEEP1, STIMATE, STK31, STK39, STMN4, STON1, STPG2, STRC, STX6, STXBP4, STXBP5, STYXL1, SUCLA2, SUCLG1, SUCLG2, SUCO, SUDS3, SULT1A1, SULT1A2, SUMF1, SUMF2, SUPT20H, SUPT5H, SURF1, SURF6, SUSD1, SUSD4, SVIP, SWAP70, SYCE1, SYCE1L, SYCP3, SYNE2, SYNM, SYS1, SYT14, SYT15, SYTL4, TACC2, TAF1B, TAF1C, TAMM41, TARS1, TAS2R14, TAS2R19, TAS2R20, TAS2R31, TAS2R43, TAS2R46, TAS2R5, TAS2R50, TATDN2, TATDN3, TBC1D2, TBC1D28, TBC1D7, TBL2, TBL3, TC2N, TCEA3, TCFL5, TCP1, TCTN2, TDO2, TDRD3, TDRD5, TDRD6, TDRD9, TEAD2, TEKT3, TELO2, TESC, TESK2, TEX15, TEX261, TFB1M, TG, THAP12, THAP8, THBS2, THBS4, THEM4, THEM6, THNSL1, THNSL2, THUMPD3, TIE1, TIFA, TIGD6, TIMM13, TIMM23B, TIMM44, TIMM50, TIPIN, TJP3, TLCD3A, TLR1, TLR10, TLR4, TM2D3, TMA7, TMBIM4, TMC8, TMCC2, TMCC3, TMED3, TMED4, TMED5, TMED8, TMEFF1, TMEM129, TMEM138, TMEM140, TMEM144, TMEM163, TMEM165, TMEM167B, TMEM17, TMEM175, TMEM176A, TMEM187, TMEM191C, TMEM192, TMEM216, TMEM220, TMEM255B, TMEM259, TMEM260, TMEM45A, TMEM50A, TMEM59, TMEM63A, TMEM80, TMEM8B, TMEM98, TMPRSS11A, TMPRSS11D, TMPRSS11F, TMPRSS5, TMPRSS7, TMPRSS9, TMX4, TNFAIP6, TNFRSF25, TNK1, TNKS, TNNI3K, TNS2, TOGARAM2, TOM1L2, TOMM22, TOMM34, TOMM7, TOP1MT, TOP3B, TOP6BL, TP53INP1, TP53TG3, TPGS2, TPH1, TPMT, TPPP, TPRG1L, TPRKB, TPTE2, TRAF1, TRAM2, TRAPPC12, TRAPPC13, TRAPPC4, TRAPPC6B, TREX1, TRHR, TRIM13, TRIM23, TRIM35, TRIM44, TRIM45, TRIM47, TRIM58, TRIM65, TRIM69, TRIM7, TRIOBP, TRPM7, TRPS1, TRPT1, TRPV3, TRPV6, TSFM, TSGA10, TSHR, TSPAN10, TSPAN15, TSPAN17, TSPYL5, TST, TSTD1, TTC12, TTC14, TTC21A, TTC23, TTC3, TTC32, TTC38, TTC4, TTLL1, TTLL3, TTLL5, TTLL6, TUBG1, TUBG2, TUBGCP5, TUBGCP6, TULP3, TUT4, TVP23B, TXN, TXNDC16, TXNL4A, TXNRD2, TYRP1, TYSND1, TYW1, TYW1B, TYW3, U2AF1L4, UBA52, UBE2L3, UBE2Z, UBOX5, UBXN2A, UBXN2B, UBXN4, UBXN6, UCHL3, UFSP2, UIMC1, ULBP2, ULK4, UMODL1, UPK1B, UPRT, UQCC2, UQCC6, URB1, UROS, USP13, USP14, USP15, USP22, USP36, USP40, USP53, USP8, UTP18, UTP25, VAMP1, VEPH1, VILL, VIPR2, VIRMA, VMA12, VMAC, VPS11, VPS28, VPS8, VRK1, VSIG8, VSX1, VWA3B, VWA5B2, VWA8, VWDE, WASHC3, WASHC4, WBP2NL, WDR11, WDR18, WDR20, WDR25, WDR35, WDR41, WDR48, WDR5B, WDR6, WDR88, WDR97, WDSUB1, WFIKKN1, WIPF1, WLS, WNT10B, WNT2B, WRNIP1, XKR9, XRCC1, XRCC2, XRRA1, YBEY, YEATS4, YJU2, YPEL1, YTHDC2, YY1AP1, ZAP70, ZBED11, ZBED4, ZBTB25, ZBTB32, ZBTB35, ZBTB42, ZBTB7C, ZC3H7A, ZCCHC2, ZCWPW1, ZDHHC6, ZFAND1, ZFAND4, ZFP30, ZFP62, ZFP69, ZFP82, ZFTRAF1, ZFYVE16, ZFYVE19, ZGRF1, ZKSCAN3, ZKSCAN8, ZNF100, ZNF101, ZNF107, ZNF117, ZNF124, ZNF132, ZNF134, ZNF14, ZNF141, ZNF142, ZNF154, ZNF160, ZNF177, ZNF181, ZNF195, ZNF208, ZNF214, ZNF229, ZNF25, ZNF251, ZNF254, ZNF257, ZNF260, ZNF266, ZNF268, ZNF273, ZNF284, ZNF302, ZNF304, ZNF320, ZNF334, ZNF33B, ZNF34, ZNF391, ZNF404, ZNF407, ZNF415, ZNF417, ZNF418, ZNF419, ZNF425, ZNF429, ZNF454, ZNF467, ZNF470, ZNF471, ZNF492, ZNF501, ZNF502, ZNF514, ZNF517, ZNF528, ZNF534, ZNF559, ZNF577, ZNF585B, ZNF586, ZNF589, ZNF592, ZNF605, ZNF626, ZNF639, ZNF641, ZNF649, ZNF665, ZNF667, ZNF669, ZNF670, ZNF680, ZNF682, ZNF69, ZNF709, ZNF713, ZNF718, ZNF721, ZNF728, ZNF730, ZNF737, ZNF738, ZNF74, ZNF77, ZNF772, ZNF773, ZNF783, ZNF786, ZNF79, ZNF792, ZNF800, ZNF91, ZNF98, ZNF99, ZNG1A, ZNHIT6, ZP3, ZSCAN18, ZSCAN21, ZSCAN23, ZSCAN31, ZSWIM7, ZWINT, ZXDC, ZYG11B

Column: 41467_2020_17405_MOESM8_ESM.xlsx-BM22_local_KDA-Results_of_local_KDA_for_all_BM22_AD_traits_gene_DE_lists_and_gene_co-expression_modules_in_the_BM22_gene_BN
Caption: additional brain regions in the MSBB dataset, the superior temporal gyrus (BM22, Supplementary Data **5**)  Supplementary Data 5
Genes (453): AASDHPPT, ABCA2, ABCA8, ACSL5, ACTR10, ACTR2, ACVR2A, ADAM22, ADCY1, ADD2, ADGRB2, ADGRB3, ADIPOR2, AFTPH, AGTRAP, AKAP6, AKT2, ALPK1, AMER3, AMN1, ANAPC13, ANKRD11, ANKRD13C, ANKRD40, ANO6, ANXA6, AP2M1, AP3B2, ARF5, ARHGAP23, ARHGAP45, ARHGEF9, ARL2BP, ASNSD1, ATAD1, ATF7, ATG2B, ATL3, ATP2B1, ATP2B2, ATP2B3, ATP5F1A, ATP5PB, ATP6V0A1, ATP6V1A, ATP6V1B2, ATP6V1C1, ATP6V1E1, ATP8A2, ATR, BABAM1, BAG4, BBS7, BID, BLOC1S6, BMP1, BMPR2, BSN, BTRC, C10orf105, C1QA, C1QB, C1orf115, C21orf91, C2CD5, C3, C3orf80, CACNA1B, CACNA1D, CACNA2D1, CACNB1, CACNB4, CALM3, CAMK2B, CAMK2D, CAMLG, CAMSAP2, CAND1, CAPG, CD14, CD47, CD84, CD93, CDK14, CDKL5, CDKN1A, CELF4, CELF5, CHIC1, CHL1, CHMP5, CISD1, CLASP2, CLIC1, CLTC, CMTM5, CNN3, CNTN2, CNTNAP1, COL1A2, COL4A5, COPS2, COX7A2, CPT1B, CREBBP, CSF1R, CTDSP2, CYBA, CYFIP2, DENND5B, DIDO1, DLG4, DNAJA2, DOCK10, DOCK5, DOP1A, DPY19L2, DSE, DYNC2LI1, DYNLT3, EEF1A1, EFR3A, EHD3, EHMT1, EID1, EIF4E, ELAVL2, ELMOD1, ENDOD1, ENO2, ENPP2, EPHA5, ERLEC1, EXOC6, FAM162A, FAM204A, FBL, FBXO34, FCGRT, FGF12, FLT3LG, FOLH1, FRMD4B, FRMPD4, G3BP2, GABARAPL1, GABBR2, GABRA1, GABRA4, GABRB2, GABRB3, GABRG2, GALNT9, GLO1, GLRB, GLT1D1, GNA12, GNAQ, GOT2, GPI, GPR158, GPRASP2, GRM5, GSK3B, GTF2H1, GUCY1B1, H6PD, HAPLN4, HCK, HCLS1, HCN1, HIGD1A, HINT1, HIP1, HLA-B, HLA-DRA, HLA-DRB1, HSDL1, HSPA12A, IFI16, IL4R, ILRUN, IQGAP1, ITFG1, ITGB5, KALRN, KCNA2, KCNA4, KCNB1, KCNC2, KCND2, KCNIP4, KCNJ3, KIAA0040, KIAA0513, KIF13B, KIF1C, KIF3A, KLC1, KLHDC3, KRAS, KRT222, LAIR1, LAPTM5, LLGL1, LNX1, LRRC40, LUZP1, MADD, MAG, MAN2A1, MAP2K4, MAP4K4, MAP9, MAPK1, MBLAC2, MICAL3, MKKS, MLXIP, MOAP1, MOG, MOSMO, MPZL2, MRPS21, MSN, MTMR6, MTPN, MTUS1, MVP, MYH10, MYL12A, MYO18A, MYO5A, MYRF, MYT1L, NAA30, NAALAD2, NAGA, NAP1L3, NAPB, NAPG, NCKAP1, NCKAP1L, NCR3LG1, NDFIP1, NDRG3, NDST1, NDUFAF4, NDUFS1, NECAP1, NEGR1, NFU1, NPEPPS, NPTN, NPTXR, NUCKS1, NUDT21, OAT, OCIAD1, OLA1, OLFM1, OLFM3, OPCML, OXR1, PAFAH1B1, PARP4, PARP9, PARVG, PCDH7, PCDHA13, PCDHA5, PCMT1, PCSK6, PFKM, PGM2L1, PHLDB1, PIDD1, PIK3AP1, PIK3CB, PJA2, PKM, PLAAT3, PLD1, PLEKHG3, PLEKHH1, PLIN3, PLLP, PLP1, PLPP2, PLPPR4, PLSCR4, PLXNA4, PLXNB3, PNMA8A, POLR2B, PPFIA2, PPIP5K2, PPP1R2, PPP1R9A, PPP2R5E, PPP3CA, PPP3CB, PRDX3, PRICKLE1, PRKACB, PRKAR1A, PRKAR1B, PRKCB, PRKCE, PRPF19, PSEN1, PSIP1, PSMA5, PSMC6, PSMD1, PTER, PTP4A2, PTPRN, PVRIG, PXK, RAB15, RAB1A, RAB27B, RAB2A, RAB3A, RAB6B, RAP1GAP2, RAPGEFL1, RASAL2, RDX, RFPL1, RFX4, RGS4, RGS7BP, RLIM, RNF11, RNF187, RPL13A, RUFY3, SACS, SASH3, SCAMP1, SCIN, SCN1A, SCN2A, SELENOT, SEMA6A, SEPTIN5, SERPINA1, SEZ6L2, SGTB, SH3TC2, SHROOM4, SIGLEC9, SKP1, SLAIN1, SLC16A7, SLC1A5, SLC22A10, SLC25A12, SLC25A22, SLC25A46, SLC30A9, SLC39A10, SLC4A8, SLC6A17, SLC9A6, SLCO2B1, SLIT1, SNED1, SNPH, SNX4, SOX10, SOX8, SP110, SPATA13, SRGAP3, SRGN, SRPK3, SSX2IP, ST18, STAT3, STAT4, STRBP, STX12, STX1B, STXBP1, STXBP5, STXBP5L, SUB1, SUCLA2, SUDS3, SV2B, SYK, SYNE3, SYNJ1, SYP, SYT1, SYT13, SZRD1, TAFA2, TAGLN3, TBL1XR1, TF, TFEB, THY1, TLR1, TM4SF1, TMBIM1, TMCC3, TMEM144, TMEM167B, TMEM183A, TMEM63A, TMX4, TNS2, TOGARAM1, TOMM20, TOMM70, TREH, TRIM23, TRPC1, TRRAP, TSPAN15, TTC39B, TTYH2, TXN, UBE2K, UBE2O, UNC13A, USP32, USP33, USP5, USP54, VBP1, VDAC2, VDAC3, VGF, VMA21, VRK2, VTA1, WASF1, WASF2, WLS, XK, XRCC5, YBX3, ZDHHC17, ZFAND3, ZNF25, ZNF592, ZSWIM8, ZYG11B

Column: 41467_2020_17405_MOESM8_ESM.xlsx-BM22_local_KDA-Unnamed_1
Caption: additional brain regions in the MSBB dataset, the superior temporal gyrus (BM22, Supplementary Data **5**)  Supplementary Data 5
Genes (451): AASDHPPT, ABCA2, ABCA8, ACSL5, ACTR10, ACTR2, ACVR2A, ADAM22, ADCY1, ADD2, ADGRB2, ADGRB3, ADIPOR2, AFTPH, AGTRAP, AKAP6, AKT2, ALPK1, AMER3, AMN1, ANAPC13, ANKRD11, ANKRD13C, ANKRD40, ANO6, ANXA6, AP2M1, AP3B2, ARF5, ARHGAP45, ARHGEF9, ARL2BP, ASNSD1, ATAD1, ATF7, ATF7-NPFF, ATG2B, ATL3, ATP2B1, ATP2B2, ATP2B3, ATP5F1A, ATP5PB, ATP6V0A1, ATP6V1A, ATP6V1B2, ATP6V1C1, ATP6V1E1, ATP8A2, ATR, BABAM1, BAG4, BBS7, BID, BLOC1S6, BMP1, BMPR2, BSN, BTRC, C10orf105, C1QA, C1QB, C1orf115, C21orf91, C2CD5, C3, C3orf80, CACNA1B, CACNA1D, CACNA2D1, CACNB1, CACNB4, CALM3, CAMK2B, CAMK2D, CAMLG, CAMSAP2, CAND1, CAPG, CD14, CD47, CD84, CD93, CDK14, CDKL5, CDKN1A, CELF4, CELF5, CHIC1, CHL1, CHMP5, CISD1, CLASP2, CLIC1, CLTC, CMTM5, CNN3, CNTN2, CNTNAP1, COL1A2, COL4A5, COPS2, COX7A2, CPT1B, CREBBP, CSF1R, CTDSP2, CYBA, CYFIP2, DENND5B, DIDO1, DLG4, DNAJA2, DOCK10, DOCK5, DOP1A, DPY19L2, DSE, DYNC2LI1, DYNLT3, EEF1A1, EFR3A, EHD3, EHMT1, EID1, EIF4E, ELAVL2, ELMOD1, ENDOD1, ENO2, ENPP2, EPHA5, ERLEC1, EXOC6, FAM162A, FAM204A, FBL, FBXO34, FCGRT, FGF12, FLT3LG, FOLH1, FRMD4B, FRMPD4, G3BP2, GABARAPL1, GABBR2, GABRA1, GABRA4, GABRB2, GABRB3, GABRG2, GALNT9, GLO1, GLRB, GLT1D1, GNA12, GNAQ, GOT2, GPI, GPR158, GPRASP2, GRM5, GSK3B, GTF2H1, GUCY1B1, H6PD, HAPLN4, HCK, HCLS1, HCN1, HIGD1A, HINT1, HIP1, HLA-B, HLA-DRA, HLA-DRB1, HSDL1, HSPA12A, IFI16, IL4R, ILRUN, IQGAP1, ITFG1, ITGB5, KALRN, KCNA2, KCNA4, KCNB1, KCNC2, KCND2, KCNIP4, KCNJ3, KIAA0513, KIF13B, KIF1C, KIF3A, KLHDC3, KRAS, KRT222, LAIR1, LAPTM5, LLGL1, LNX1, LRRC40, LUZP1, MADD, MAG, MAN2A1, MAP2K4, MAP4K4, MAP9, MAPK1, MBLAC2, MICAL3, MKKS, MLXIP, MOAP1, MOG, MOSMO, MPZL2, MSN, MTMR6, MTPN, MTUS1, MVP, MYH10, MYL12A, MYO18A, MYO5A, MYRF, MYT1L, NAA30, NAALAD2, NAGA, NAP1L3, NAPB, NAPG, NCKAP1, NCKAP1L, NCR3LG1, NDFIP1, NDRG3, NDST1, NDUFAF4, NDUFS1, NECAP1, NEGR1, NFU1, NPEPPS, NPTN, NPTXR, NUCKS1, NUDT21, OAT, OCIAD1, OLA1, OLFM1, OLFM3, OPCML, OXR1, PAFAH1B1, PARP4, PARP9, PARVG, PCDH7, PCDHA13, PCDHA5, PCMT1, PCSK6, PFKM, PGM2L1, PHF24, PHLDB1, PIDD1, PIK3AP1, PIK3CB, PJA2, PKM, PLAAT3, PLD1, PLEKHG3, PLEKHH1, PLIN3, PLLP, PLP1, PLPP2, PLPPR4, PLSCR4, PLXNA4, PLXNB3, PNMA8A, POLR2B, PPFIA2, PPIP5K2, PPP1R2, PPP1R9A, PPP2R5E, PPP3CA, PPP3CB, PRDX3, PRICKLE1, PRKACB, PRKAR1A, PRKAR1B, PRKCB, PRKCE, PRPF19, PSEN1, PSIP1, PSMA5, PSMC6, PSMD1, PTER, PTP4A2, PTPRN, PVRIG, PXK, RAB15, RAB1A, RAB27B, RAB2A, RAB3A, RAB6B, RAP1GAP2, RAPGEFL1, RASAL2, RDX, RFPL1, RFX4, RGS4, RGS7BP, RLIM, RNF11, RNF187, RPL13A, RUFY3, SACS, SASH3, SCAMP1, SCIN, SCN1A, SCN2A, SELENOT, SEMA6A, SEPTIN5, SERPINA1, SEZ6L2, SGTB, SH3TC2, SHROOM4, SIGLEC9, SKP1, SLAIN1, SLC16A7, SLC1A5, SLC22A10, SLC25A12, SLC25A22, SLC25A46, SLC30A9, SLC39A10, SLC4A8, SLC6A17, SLC9A6, SLCO2B1, SLIT1, SNED1, SNPH, SNX4, SOX10, SOX8, SP110, SPATA13, SRGAP3, SRGN, SRPK3, SSX2IP, ST18, STAT3, STAT4, STRBP, STX12, STX1B, STXBP1, STXBP5, STXBP5L, SUB1, SUCLA2, SUDS3, SV2B, SYK, SYNE3, SYNJ1, SYP, SYT1, SYT13, SZRD1, TAFA2, TAGLN3, TBL1XR1, TF, TFEB, THY1, TLR1, TM4SF1, TMBIM1, TMCC3, TMEM144, TMEM167B, TMEM183A, TMEM63A, TMX4, TNS2, TOGARAM1, TOMM20, TOMM70, TREH, TRIM23, TRPC1, TRRAP, TSPAN15, TTC39B, TTYH2, TXN, UBE2K, UBE2O, UNC13A, USP32, USP33, USP5, USP54, VBP1, VDAC2, VDAC3, VGF, VMA21, VRK2, VTA1, WASF1, WASF2, WLS, XK, XRCC5, YBX3, ZDHHC17, ZFAND3, ZNF25, ZNF592, ZSWIM8, ZYG11B
